Paper: PMC12308263
Gene lists read by software from the paper's tables and supplementary files (Rummagene). Names were converted to human gene symbols, whatever the organism studied; row order is not kept.

Column: OncolRes-33-60440.nxml-Table_A1-Human_genes
Genes (12): ACTB, CXCL9, MMP2, PDGFB, PDGFC, PGF, THBS1, VEGFA, VEGFB, VEGFC, VEGFD, WNT7B
